Gene lists read by software from the paper's tables and supplementary files (Rummagene). Names were converted to human gene symbols, whatever the organism studied; row order is not kept.

Genes (42): AKAP7 ARG1 ATP1A3 CCND1 CIMIP5 CSE1L CYP1A1 EFCAB11 EMX2 EZR GPR68 GRTP1 IGF2 KCNF1 KDELR3 KLK8 LPAR6 LRR1 LSG1 MBD3 MTERF4 MUC5AC MYO1C NARS2 NDUFB8 OPRL1 PDZD8 RABAC1 SF3A1 SGK2 SMTN SOX11 TAF4 TEX30 TNNT1 TPTE U2AF2 WIPI2 XPO4 YKT6 ZNF114 ZNF445
Column: Table1.xlsx-Table_S4-Unnamed_3
Caption: Click here for additional data file

Paper: PMC10354665
